Source: Rummagene, which extracts columns of genes from supplementary tables. Genes are given as human symbols even where the study used another organism, and not in the table's order.

Genes (7): ATR, CHEK2, TP53, ATM, BRCA2, FANCG, PALB2
Column: 41698_2024_544_MOESM2_ESM.pdf-20-Unnamed_2

Genes (7): MSH6, ATM, CHEK2, BRCA1, TP53, BRCA2, NBN
Column: 41698_2024_544_MOESM2_ESM.pdf-22-ATM

Genes (5): ATR, ATM, CHEK2, BRCA1, TP53
Column: 41698_2024_544_MOESM2_ESM.pdf-23-ATR

Genes (6): BRCA1, ATM, BRIP1, TP53, ATRX, CHEK2
Column: 41698_2024_544_MOESM2_ESM.pdf-24-TP53

Genes (9): MSH2, BRCA1, ATR, MLH1, TP53, ATM, BRCA2, PMS2, CHEK2
Column: 41698_2024_544_MOESM2_ESM.pdf-25-CHEK1

Genes (7): MLH1, ATR, TP53, FANCC, RAD51C, ATM, CHEK1
Column: 41698_2024_544_MOESM2_ESM.pdf-26-TP53

Genes (7): NBN, CHEK2, PALB2, TP53, BRCA2, BRCA1, MLH1
Column: 41698_2024_544_MOESM2_ESM.pdf-27-ATM

Genes (7): RAD54L, ATM, BRCA2, TP53, ATR, CHEK2, POLE
Column: 41698_2024_544_MOESM2_ESM.pdf-30-TP53

Genes (6): ATR, BRCA2, TP53, CHEK2, FANCA, ATM
Column: 41698_2024_544_MOESM2_ESM.pdf-32-TP53; 41698_2024_544_MOESM2_ESM.pdf-33-TP53

Genes (7): TP53, ATRX, ATM, ATR, FANCL, FANCC, CHEK2
Column: 41698_2024_544_MOESM2_ESM.pdf-34-ATM

Genes (10): TP53, BRIP1, ATR, ATM, PALB2, BRCA1, ATRX, MLH1, FANCA, CHEK2
Column: 41698_2024_544_MOESM2_ESM.pdf-35-ATRX

Genes (8): CHEK2, ATRX, BRIP1, ATM, BRCA2, TP53, PALB2, FANCA
Column: 41698_2024_544_MOESM2_ESM.pdf-36-ATM

Genes (8): BRCA2, FANCA, FANCC, MUTYH, CHEK2, TP53, ATM, ATR
Column: 41698_2024_544_MOESM2_ESM.pdf-37-TP53

Genes (6): TP53, MLH1, MUTYH, CHEK2, ATM, NBN
Column: 41698_2024_544_MOESM2_ESM.pdf-39-CHEK2

Genes (7): CHEK2, RAD54L, ATM, TP53, BRCA2, MSH3, RAD51B
Column: 41698_2024_544_MOESM2_ESM.pdf-40-RAD51

Genes (6): ATM, ATRX, MUTYH, BRCA2, MSH6, TP53
Column: 41698_2024_544_MOESM2_ESM.pdf-43-TP53

Genes (8): MSH3, ATM, NBN, BARD1, MLH1, MUTYH, TP53, BRCA2
Column: 41698_2024_544_MOESM2_ESM.pdf-44-ATR

Genes (5): BRCA1, MUTYH, TP53, CHEK1, BRCA2
Column: 41698_2024_544_MOESM2_ESM.pdf-45-BRCA1

Genes (9): CHEK2, MSH6, RAD54L, NBN, TP53, BRIP1, ATM, MUTYH, BRCA1
Column: 41698_2024_544_MOESM2_ESM.pdf-47-TP53

Genes (7): BRCA2, TP53, BRCA1, MLH1, ATM, MSH6, MUTYH
Column: 41698_2024_544_MOESM2_ESM.pdf-48-TP53

Genes (6): TP53, ATM, ATRX, BRCA2, MUTYH, ATR
Column: 41698_2024_544_MOESM2_ESM.pdf-49-TP53

Genes (7): ATM, TP53, MRE11, RAD51B, MUTYH, FANCL, BRCA1
Column: 41698_2024_544_MOESM2_ESM.pdf-50-TP53

Genes (5): ATM, BRCA1, MUTYH, TP53, BRIP1
Column: 41698_2024_544_MOESM2_ESM.pdf-51-TP53

Genes (5): RAD51C, TP53, ATM, MSH2, ATR
Column: 41698_2024_544_MOESM2_ESM.pdf-53-BRCA1

Genes (6): FANCG, TP53, ATM, BARD1, BRCA1, FANCA
Column: 41698_2024_544_MOESM2_ESM.pdf-54-TP53

Genes (5): ATM, BRCA2, MLH1, MUTYH, TP53
Column: 41698_2024_544_MOESM2_ESM.pdf-56-TP53

Genes (7): MUTYH, ATR, TP53, PARP3, FANCC, ATM, ATRX
Column: 41698_2024_544_MOESM2_ESM.pdf-57-TP53

Genes (10): MLH1, MSH6, MSH3, BRIP1, NBN, PMS2, TP53, ATM, PALB2, RAD51D
Column: 41698_2024_544_MOESM2_ESM.pdf-60-TP53

Genes (9): FANCC, ATM, RAD51D, ATR, TP53, MLH1, MSH3, BRCA2, MRE11
Column: 41698_2024_544_MOESM2_ESM.pdf-61-MSH6

Genes (7): NBN, ATR, TP53, MLH1, ATRX, ATM, BRCA2
Column: 41698_2024_544_MOESM2_ESM.pdf-62-BARD1

Genes (10): FANCG, CHEK2, TP53, FANCL, ATR, ATM, MSH2, MUTYH, MSH6, ATRX
Column: 41698_2024_544_MOESM2_ESM.pdf-63-TP53

Genes (7): POLE, FANCC, TP53, MLH1, BRCA2, ATR, ATRX
Column: 41698_2024_544_MOESM2_ESM.pdf-64-RAD51C

Genes (6): ATM, RAD51B, ATRX, FANCA, TP53, BRCA1
Column: 41698_2024_544_MOESM2_ESM.pdf-65-TP53

Genes (6): CHEK2, ERCC4, ATM, RAD51B, TP53, BRCA1
Column: 41698_2024_544_MOESM2_ESM.pdf-66-TP53

Genes (7): MSH6, BRCA1, CHEK2, TP53, PALB2, BRCA2, ATM
Column: 41698_2024_544_MOESM2_ESM.pdf-67-Gene

Genes (5): MLH1, ATM, CHEK2, CHEK1, TP53
Column: 41698_2024_544_MOESM2_ESM.pdf-68-TP53

Paper: PMC10897416
